Gene lists read by software from the paper's tables and supplementary files (Rummagene). Names were converted to human gene symbols, whatever the organism studied; row order is not kept.

Genes (36): TBX21, FOXJ3, NFIB, RXRA, PTF1A, KLF1, TBX1, ZFX, ETS2, RARA, TBX15, MAZ, IRF3, LMX1A, SP1, PRDM6, SALL4, EGR4, FLI1, STAT1, KLF3, KLF12, PBX1, PATZ1, WT1, PITX2, E2F7, VEZF1, RARB, KLF5, SP4, SP3, CPEB1, SPIB, SP2, E2F6
Column: aging-16-205478-s004.xlsx-Supplementary_Table_3-Unnamed_2

Genes (871): RPS15A, C8A, SEPTIN10, WAS, RAD23B, RTN3, EIF5, DDX54, FGFBP1, ZMPSTE24, CRK, VWA5A, CD55, EHD1, RPL11, IKBKB, LONP1, PSME2, BTF3, DDB2, HDHD2, JUNB, LARP1, FKBP4, CASP6, PFDN6, DKC1, HINT2, IL18, HBA1, FCER1G, RSL1D1, PNP, PCBP2, TBC1D2B, RPS7, SMU1, UBQLN1, CA1, A2ML1, COPB2, AK2, TERF2IP, PYGM, EIF5A, CLIC4, CISD1, MYO1D, DCXR, HEATR1, PSMC5, CPN2, ME2, BZW2, RNASE7, CAV1, DDX42, RPL13A, NT5E, SERPINA3, CDH5, PSME1, RPA3, CPSF3, MRPS34, LCN2, ACLY, TMEM119, PAEP, WDR82, VCAN, LIN7C, MGST1, NFIX, RASAL3, SEC24C, ECHDC1, ARIH1, NT5C3A, SACK1C, EIF2B2, EMC8, ADD3, ACYP2, CSTA, NUP214, PKP1, PDE12, CLCA2, PROM2, SPRR2F, GPHN, FAM3C, AMBP, RAD50, NAP1L1, SLC4A7, GPT, FLNB, TRIM21, APOE, ALOX15, TFAP2A, NUDT21, FN3K, STAP2, SERPINF2, NOL10, TNFSF13, RTRAF, PFDN4, NDUFC2, DDX39A, FCN3, SMARCC1, TUBB3, MAGT1, S100A12, OGA, CCDC47, ATP1B3, NUP133, RANBP6, ATM, TUBB6, SH3KBP1, RPL6, RPS29, RPL7A, LRRFIP1, SLC30A7, FLII, ARHGEF2, NUDT5, TRPM4, UMPS, PLOD2, SUMO1, TRIM29, FUS, MFAP2, RPL27A, NUDT16, CAMK2D, PABPC1, YWHAZ, CHMP4A, PLPP3, ATP5PD, MYD88, MYL1, PPIL1, NT5C2, AP3M1, TREX2, RPL24, RPL3, MTHFD1L, DBN1, JUP, PTBP3, GEMIN4, CYCS, FBLN2, L1CAM, TRIM25, ALDH2, PPP1R13L, TIMCC, EEF1A2, QDPR, ALAD, KRT35, TMEM167A, HLA-C, CAT, FBLN1, EIF4A1, RPS8, HSPA12A, WDR46, KLK10, ACP3, NIT2, NCAPG, S100A8, CYRIB, F10, LIG1, RPL19, SFN, ADIRF, NSUN2, DNAJC8, ANK1, JCHAIN, DOCK1, VPS39, RBM3, SELENOF, ALDH3A1, SERPINC1, MARCKS, TOMM40, RPL23, THOC1, KRT14, PSME4, EIF3B, CA2, PABPC4, EFHD2, LUC7L, ASNS, CALML3, KLK6, WDR43, RPS25, PPID, PARD6G, DSG3, SBSN, ZSCAN18, PREX1, FHIP2A, AKR1B10, SHOC2, ALYREF, MMP14, U2SURP, IFI35, MRRF, EPB41L1, HLA-DMA, TTC1, HSPB8, PDS5A, SNU13, GMFB, WDR75, ARG1, FKBP2, ERMP1, PRAF2, USP8, PFDN5, EPHX1, RABIF, MACROD1, COIL, CRKL, SERPINB3, PTK2, HP1BP3, GNB2, RDH14, DNAJC17, SLC27A3, GPC1, FBLIM1, TPM1, LPCAT3, APOA1, CD5L, RNF31, AAMDC, LPCAT1, NPC2, NFKB1, COG2, C1QBP, SLC44A1, DCTPP1, GM2A, HSP90AB1, HACD2, POLR2J, CD163, PUM2, EIF4E2, TYMP, NHP2, FGA, EIF1, ADO, SPTA1, KRT15, PABPN1, ENO1, MYO1C, PPA1, MME, RDX, SLC75A1, HSD17B4, GFUS, PLIN1, ASAH1, PDLIM1, PSMD7, SRI, KRR1, RAB5B, APOC3, LRRC59, TARS1, VPS51, MRPL12, GNA13, RPLP2, HMOX2, GOLIM4, TAGLN, ACO2, MAPRE2, MED1, PRP4K, SF3B5, NUMA1, MRPS6, EEF1B2, EPS8L2, KRT6B, AGK, PARP10, CAB39L, C4BPA, S100A9, PSPH, GPX3, MRPS23, AFAP1L2, RPS4X, CDSN, HEBP1, NECTIN1, DES, DIABLO, RPL23A, LUC7L2, TGM3, PKP3, PLCG1, RPTOR, FABP7, MYADM, PQBP1, TPT1, CAVIN2, PSMA7, BOP1, ANP32B, XRCC1, HBD, SDF4, DSC2, FGB, CHI3L1, DDX27, DYNLT1, HNRNPA0, HSPA12B, SLC7A5, RPL7, DERPC, UBE2E2, MYCBP, FAM50A, APOA2, ALDH1L1, NAA10, RIGI, DPP7, GLTP, C1orf116, S100A14, SPR, EIF4G2, C4B, BPNT1, SPRR1B, WARS1, DCUN1D1, USP9X, CD207, LGALS9, HSPE1, MGMT, NAMPT, SUGP2, SHMT2, BCKDHA, WFS1, PRDX2, HNRNPLL, CLU, RBP4, MAN1A1, SAA4, HTATIP2, LAD1, HBB, RPRD1A, DDX21, C9, RPP25L, WRNIP1, SYNE2, TPPP3, PCID2, NCKAP1L, GNG11, PCM1, SIAE, DSG1, S100A16, POTEI, RPL10A, CPT2, STAT6, DSC3, NUTF2, RAB6A, IL1RN, RBBP4, SERPINB5, WDR36, IPO7, TBC1D1, DYNC1LI1, RPL30, ABHD5, PIH1D1, ANXA11, ROCK2, PIGR, SYNPO2, YAP1, MTMR1, RPS5, NOC2L, ADD1, ITIH2, TCHH, LAMC2, HK2, GGH, TCERG1, ADAM15, UBE2L3, PFDN1, OAS3, GNAQ, ENY2, CMAS, MRTO4, PDLIM3, ALDH3B1, YWHAB, TF, IMPA1, FAR2, PGLYRP2, HDDC3, CPNE1, RBM39, RAB18, PYGL, LSM1, KEAP1, EEF1A1, PLEKHO2, FGG, MIX23, LYPLA1, EIF5B, ASS1, DNAJA1, RPL35A, TTC38, MCM7, PYCARD, PSPC1, PACS1, PPBP, TMEM45A, PGM5, TOMM5, NMNAT1, RPS4Y1, HRG, IDH1, SLC25A1, ETF1, RRAS, TOP1, FBN1, RPL22L1, AHR, MICALL1, PHLDB1, NELFCD, TUBGCP2, H1-5, PPP1CA, NAAA, POLR1A, KRTDAP, KLKB1, PALM, HSPB6, RPL17, RPLP0, EML3, SLC3A2, IL36RN, TPD52L1, A1BG, IGFALS, CALML5, GSTP1, PSEN1, UBA6, BRK1, SCEL, PDAP1, RAN, PECAM1, CPQ, POLR2A, VAPA, MELTF, PSMD9, KLK9, BCLAF1, SORBS1, FBXL8, IVD, PSMD4, PLCD1, RPS16, PCBD1, MAPK3, LXN, ACP7, MFAP4, TP53BP1, ABHD10, DTX3L, PGGT1B, SYNJ2BP, DPT, CKMT1A, TGM2, DDX5, CILP2, CP, POLR2E, GRSF1, GALNT2, LRRC1, RACK1, HMGB3, FERMT2, GGT5, APEH, CDH1, SOD3, HCK, IFI16, NT5DC1, GP1BB, H1-0, SERPIND1, EPHA2, SCARB2, SRRM1, SCYL2, FHL3, SERPINB7, HERC6, SERPINA5, PAK2, NCDN, HMCES, UTP4, ENSA, BST1, STOM, OVCA2, SSU72, PSMA3, GTF2F2, GPKOW, SERPING1, GPD1, TRIP10, CPA4, MAT2A, RRP1, RPL15, MORC3, LY6G6C, INTS3, MX1, DSTN, CORO2B, EIF3D, CSTB, TXNDC17, LGALS3BP, ATG4B, IMP4, GIMAP5, GTF2I, FBLN5, IRF6, LY6D, CFL2, ALOX12B, POF1B, TRIM22, WBP11, SBDS, H2BC21, NOB1, PCYOX1, AHCYL2, MAP1S, NRDC, H3-7, G3BP1, EPB42, LMCD1, SOD2, MAVS, RPS13, COPS6, IMPDH2, PRG2, PREP, TUBB2B, TCEAL5, RPS17, SPRR2D, AHSP, SELENOP, CFI, RPS20, RPL18, SF1, ANAPC7, RBPMS, CUL4A, S100A7, F12, FN1, CPA3, CWC22, SUMF2, DDX24, EDF1, RRAGA, SLC44A2, SDE2, SNX12, SACK1G, LMOD1, NUP188, HSPB7, COMMD5, ADARB1, RPS21, LGALSL, DDAH2, SMAD2, IL36G, LHPP, BACC1, CLTB, MINPP1, ADA, SARS1, HINT1, IGFLR1, TAGLN2, PLG, FTSJ3, CRELD1, CHST14, CCZ1B, GNL3, POP1, RPS2, GMIP, LUM, ITCH, ACAP2, SERPINB4, FLNC, LYPD3, PFKP, PAPOLA, TPP2, TRIM26, TAF6, P3H1, BAZ1B, SPRR2G, ITIH4, GGACT, PITPNA, RPL12, FABP5, AOX1, PA2G4, CHID1, RPN1, GTF3C4, AARSD1, S100A7A, S100A2, TIMM50, GFPT1, AP1M2, ACTR3, ABCC1, CRABP2, ECHDC3, CRYZ, FCGR1A, MYO6, DHRS2, CCS, HDAC2, UTP15, TMEM245, PI3, KANK3, MBNL1, PDCD6IP, CSPG4, OXR1, FKBP5, GRAP2, C3, C1QC, ADAM17, ATP2A3, KARS1, SLC4A1, HARS1, FAM114A2, CNPY4, PDZK1IP1, RPS24, HNRNPF, RPS19, THBS3, DNMT1, PSAT1, ILK, CRYAB, SNRPE, HLA-DRA, KRT77, NCK1, TRAP1, NME1, SERPINB13, PRPF31, NUCB1, RPL27, TPBG, LIMA1, TIMM8B, SERPINF1, TMUB1, SUPT16H, PLIN2, MRPS16, AKAP12, BLVRB, C1S, HEATR3, NUP50, PATL1, AP5M1, EMILIN1, XRN2, ANXA7, PDLIM5, MAOA, NACA, ITPA, CLIC3, NXF1, ARHGAP5, TMCO1, HDHD3, GSTA4, HNRNPA1, MED23, DBI, STEAP4, SLC25A5, CERS2, TACC2, VPS4B, PRMT1, MSR1, GDPD3, SETDB1, PPP1R9B, EMILIN3, DMTN, ACSL1, CRIP1, FAM25G, KNG1, TPI1, CHI3L2, FMNL3, CUL2, NCAPD2, CYBRD1, ITGA1, VTN, PLIN4, C6, POR, POLR2L, STAT5A, MRPL11, IMPA2, SERBP1, SERPINA6, ALDH1B1, NUCLEOLIN, AEBP1, KLK8, EPX, GTPBP4, PELP1, NFIB, RPL38, HNRNPDL, MRC2, PSMD14, MXRA5, UBE2L6, FCHSD1, F2, STK26, CACYBP, AARS1, CNPY3, TUBB1, PAPSS1, VKORC1, CBX5, XRCC4, ANXA8L1, ARHGAP30, BICD2, ADD2, IARS2, PES1, STAT3, FARSA, RPS28
Column: aging-16-205478-s008.xlsx-Supplementary_Table_7-Unnamed_1

Genes (178): NHP2, STOM, SYNE2, MXRA5, LGALS3BP, RPL27, ATP1B3, PTBP3, ACTR3, PDLIM1, KRTDAP, PYCARD, RPS19, RPS16, NUCLEOLIN, BRK1, TRIM29, ENSA, AK2, LYPD3, RPL11, S100A7, AKR1B10, PCBP2, RSL1D1, JUP, S100A16, DBI, LUM, RAN, TMEM245, ETF1, PDAP1, EIF4G2, PABPC1, RPS15A, TPM1, C1S, AEBP1, CAV1, SOD2, DSG3, TPI1, G3BP1, PKP1, RPS7, U2SURP, RBM3, DNAJA1, FGFBP1, SBSN, ROCK2, GSTP1, RPS28, RPS29, DSC2, RPS5, SFN, RPL23A, CRABP2, SERBP1, RPLP2, RPL10A, CSTB, PSMA3, PSMC5, RPL38, FBLN2, LAD1, RPL30, RPL19, STAT3, RPL13A, CALML3, MBNL1, EIF3B, GM2A, DSTN, NFIX, FUS, TIMM8B, SERPING1, RPLP0, MAN1A1, VCAN, ENO1, RPL24, GLTP, HNRNPDL, EIF4A1, MX1, IFI16, BTF3, RPS20, JUNB, COPS6, PLEKHO2, IMPA2, RPS2, CLU, EIF5B, RPL6, CPA3, UBQLN1, CDH1, ALDH2, MRPS34, CLTB, S100A14, EIF3D, EIF5, PA2G4, HSPE1, SLC25A5, TXNDC17, PAPOLA, CYBRD1, RPL35A, TERF2IP, PFDN5, PPP1CA, RPL12, DDX5, YWHAZ, PPA1, YWHAB, GNG11, ANP32B, S100A9, EIF1, SDF4, RPL23, HNRNPF, RPL27A, RPS13, RBM39, MFAP4, NT5E, S100A8, NACA, HSP90AB1, DSG1, SERPINB4, MARCKS, TYMP, PSMA7, MRPL12, HINT1, EEF1A1, RPL15, POLR2L, TMEM45A, RAD23B, NME1, RPL3, RPS24, CLCA2, LY6D, CSTA, FBLN1, LRRFIP1, DSC3, SERPINB5, PSMD7, IMPDH2, CLIC4, CCDC47, FBN1, DDX21, RPS21, BICD2, RPS8, PKP3, TAGLN2, RPL18, EDF1, SMARCC1, CYCS
Column: aging-16-205478-s009.xlsx-Supplementary_Table_8-Unnamed_1

Genes (674): HSPG2, AKAP13, COX4I1, RPL13A, ACTR3, CSTA, TAGLN2, NFIX, TIMM13, DDX17, THY1, HMGA1, ANXA2, NDUFA13, FLNA, CFL1, GOLGA4, HNRNPAB, RPL8, SNRPD2, FBN1, CTSK, S100A14, RPS21, FGFBP1, SH3GLB1, KRT1, EEF1A1, ANP32B, CAPG, STAT1, MCL1, RPS16, VIM, DSG1, YWHAB, RPL3, ZFP91, RPL39, TRIM29, SOD2, ITGA6, SF3B1, TOLLIP, PSMD2, CSTB, CTSD, RAB7A, GRN, STOM, DCN, ARHGDIA, SDC1, NAA50, GSPT1, CAPN1, CAPZB, UBXN1, YME1L1, HK1, AHCYL1, TXNDC17, PPP3CA, ENG, EIF4G1, RPN2, COXFA4, CTNNB1, HNRNPU, RAB3D, RPL4, LGALS3, NDUFB9, LGALS3BP, SRSF2, TMBIM6, PTMA, HNRNPM, TMED3, MRPS34, MYL12B, COX5B, GAPDH, RRAGC, TXN, ITGA5, HNRNPDL, RSL1D1, NME1, PLEKHO2, EIF5B, CD59, LTBP1, CCT8, TMSB4X, IDH2, PPIB, CEBPD, FTH1, EIF3H, USP47, TPM4, PERP, METAP2, RPL31, DEK, DPYSL3, TPI1, DDX5, ILF2, PCBP2, GPNMB, SLC25A5, DCTN3, CLU, TPSAB1, PYCARD, SPTBN1, LGALS1, CAV1, BTF3, FBLN2, TYMP, CD81, RPL22, PDIA6, MATR3, RAC1, CAP1, MBD2, RAB34, EIF2S2, TUBA4A, SRP72, CCDC50, CPA3, ANXA5, LAMP1, S100A6, RAB10, CD63, AP2S1, FTL, SEC62, PRPF40A, RAB25, CCT5, EIF1, PTBP3, ZNF207, RIOK3, PEBP1, TM9SF3, PFDN5, DDX21, RPL23A, DNAJA1, RAD21, COL3A1, RPS20, SAP18, PKP3, NCKAP1, SNRPB, HEBP2, PPP1CB, RPS8, GLG1, CLCA2, COL6A3, COX7C, CALML3, NDUFB7, KTN1, PTP4A2, PSMD7, HMGCS1, U2SURP, REEP5, PDIA3, VAMP8, S100A4, ETF1, ARPC5, NDUFS5, SPARC, YY1, ANGPTL2, GNA15, SRSF3, ACTG1, SMARCC1, EIF3A, RPS28, MYL6, LAMA4, RPL6, ATP6V1F, SFN, VPS26A, TCP1, RPL27A, NAA15, HDGF, NUCKS1, SLIT3, COL4A1, CST3, PLS3, TMEM45A, TMED9, JUP, COL5A2, CYB5A, CD99, RPL19, CLIC4, MSMO1, RHOC, PABPC1, DSG3, LAMB1, PTGES3, FAU, RPL38, CTSG, RAB1A, RAB31, PLP2, DAD1, CAPRIN1, NHP2, RPS23, CLTA, PDGFRB, CALR, EIF3I, RPS19, SYNCRIP, RBM39, TAF7, GNB1, CLUH, EIF3J, RHOA, RPL13, TACC1, UQCRB, AKR1B10, COL5A1, UTRN, KRTDAP, SPINT2, HSPA5, RPS15A, SERPINB5, RRBP1, RPL28, YWHAQ, CD82, PSMD8, ENSA, HSPA8, KPNB1, AEBP1, EZR, RAN, CD93, HSP90AA1, SFRP2, S100A9, PTPRF, EIF5, SEC61B, PEA15, SERPING1, NOLC1, EEF2, AK2, PSMB6, A2M, SERF2, ATP2A2, FUS, G3BP1, SNRPD3, MDH2, PSMB7, LRP1, MAPK13, MAP4, GNG5, RPL29, MACF1, RPS7, CSDE1, RPL15, C1S, EEA1, COL15A1, RPL27, LRRFIP1, HDLBP, HSPA4, TACSTD2, ARHGAP18, PCOLCE, ZC3H15, FAM162A, RAD23B, SLC25A6, TUBA1C, CALU, SERPINB4, LUM, UBQLN1, SLC2A1, S100A16, UBXN4, PHB2, TPM3, HADHA, TUFM, XRCC5, XRCC6, LAMP2, GDI2, ABLIM1, CYC1, RPS6, UBL5, PGRMC1, HSP90AB1, DIAPH1, FDPS, DYNLL1, MARCKS, NDUFB4, ENAH, OPTN, PSMB1, SLC16A10, POLR1D, EIF4B, FMOD, MGLL, TIMP1, EDF1, RPL34, DSTN, OLFML3, S100A10, GM2A, IMPA2, MYH9, NDUFV1, RPL14, ACTR2, NAPA, MZT2B, HSPH1, MXRA5, IGFBP4, UQCR10, DSC2, EIF2S1, GGCT, HINT1, DAB2, RPL18, HNRNPD, FBLN1, MX1, GNG12, CCAR1, CHCHD2, PPA1, SSR4, TPM1, CHMP2A, ENO1, BCAP31, PSMA3, IQGAP1, POLR2L, IGFBP7, TERF2IP, NPM1, TIMM8B, ATP6V1G1, BAG1, PSMC5, RPL10, ALDOA, MAL2, PLVAP, GPX4, SWAP70, RPS14, PARK7, PPL, RTN4, MBNL1, HNRNPC, IMPDH2, IL6ST, UBE2K, PSMC3, COL1A2, LYPD3, ZBTB20, EI24, EIF3D, NOP58, RPL36AL, IDI1, KLF5, OSBPL8, NDUFS6, NDRG1, CRTAP, ECHS1, CD74, HSD17B10, CALD1, SON, AHCY, HTRA1, EIF3E, HSPE1, ARL8B, RPL32, PRDX1, TXNIP, SERBP1, PSMA4, COX7A2, SEC31A, COPS6, AQP3, PRRX1, CRABP2, ZNF385A, RPL23, HSPD1, SBSN, P4HB, CCT6A, TPR, PRRC2C, PRNP, DDX1, SLK, CSNK1A1, S100A8, GSTP1, S100A11, CDC42, UQCRH, PUF60, DBI, EIF4A3, TUBB4B, GOT2, SKP1, ITGB5, BICD2, FSTL1, COL6A2, HSP90B1, ALDH2, CCT2, GLO1, WAC, PGK1, GJA1, EIF3B, GBP2, TMEM245, RPL11, CYBRD1, STAT3, MFAP4, NT5E, PFN1, PLIN3, RPS27A, GSN, RPS29, RBM25, TUBB2A, MAP7D1, NACA, RBM3, CFH, CNN3, SH3BGRL3, HNRNPF, SET, MMP2, CAST, EIF3M, RPL37A, SFPQ, ROCK2, PPIG, SOD1, EIF6, DRAP1, RPL24, YWHAZ, IFITM3, COX6C, GLTP, RPL12, DYNC1H1, DHCR24, CPD, ANXA1, ITGB1, ESRP1, RPLP0, PPP1CA, CCDC47, NNMT, MPZL2, YBX3, DEGS1, GNAI2, PSMA6, MRPL27, CD44, RPL10A, NSA2, SLC25A3, RPS11, ARPC5L, APRT, IFI16, SNX9, CHD4, CDH11, RPL30, RPS2, COX5A, DSP, PLXND1, GUK1, NDUFB10, OS9, LAD1, GHITM, NDUFS7, EBNA1BP2, ATP1A1, PDAP1, PMVK, CD9, TALDO1, ARPC2, RPL5, CTNNA1, COL6A1, HSPB1, PKP1, VWF, PSMA7, GNG11, LPAR1, BAG3, EIF4A1, RPS12, ATP1B3, SDF4, UQCRQ, SRP14, VCP, RPS24, VCAN, RPL35, PTBP1, HSPA9, WDR1, VDAC1, ZFP36, DSC3, SLPI, S100A7, PPIA, LY6D, RPS6KB2, PAPOLA, KHDRBS1, EIF3L, CALM1, MSN, PRDX5, CKAP4, SRSF11, C6orf132, COL18A1, FAM114A1, NUCLEOLIN, COX6B1, CIRBP, AHNAK, PSIP1, BRK1, EPB41L2, PCBP1, PA2G4, CNBP, SYNGR2, CYB5R3, PSMB5, PSMD1, PDLIM1, CLTB, NFKBIA, RPSA, MTDH, GLUL, DNAJB1, SUCLG1, CCT3, EIF4G2, RPLP2, RPS5, HNRNPK, DDX3X, CCDC80, SUB1, HSPA4L, WNK1, RPS3, STK24, LAMC1, COL1A1, PAFAH1B1, MRPL12, SYNE2, USP15, PALLD, APP, JUND, NRP1, CYCS, JUNB, CDH1, TGOLN2, RPLP1, CBR1, YWHAG, SRGN, CTR9, ITM2B, RANGAP1, NDUFA10, MAN1A1, PKM, RPS13, RPL35A, HNRNPA2B1, PSMB4, PSMC2, DNTTIP2, METAP1, RPS15, BAIAP2, ALDH3A2, SPCS1, EGFR, RPL26, RPL36
Column: aging-16-205478-s010.xlsx-Supplementary_Table_9-Unnamed_1

Paper: PMC10911347
